Paper: PMC4599891
Gene lists read by software from the paper's tables and supplementary files (Rummagene). Names were converted to human gene symbols, whatever the organism studied; row order is not kept.

Column: pgen.1005599.s010.xlsx-Sheet1-Synthetic_Lethal_Hits
Caption: had at least two distinct shRNA sequences that were enriched or depleted (S1 and **S2**)  Genes Passing Multiple Hairpin Analysis of shRNA screens.List of Multiple Hairpin Hit genes in genome-wide shRNA screens separated by effect of shRNA (“synthetic lethal” or “contextual survival”) and by stress (hypoxia or lactic acidosis)(XLSX)  Click here for additional data file
Genes (110): ACACB ADORA3 AFF3 APOL1 ARIH1 ASB2 ATF1 ATP13A5 AUP1 AZGP1 BARD1 BRMS1L BTN2A2 C2CD5 CAND1 CASP6 CCDC110 CCDC28A CCDC92 CDS1 CIART COPS6 CPLX2 CSF1 DNAJC16 DSC2 E2F5 EIPR1 EPAS1 ERLEC1 ERRFI1 ESRP1 EXOSC8 FAHD2A FANCA FBXL6 FGFR1OP2 FLRT2 FMO5 FRAS1 GET3 GRPEL2 HOXB4 HSBP1 HYDIN IKBKE IRF2 KCNH4 KDM5D LEMD1 LRRC52 MAP3K7 MARVELD2 MAST1 MICAL1 MOXD1 MTREX MYBL1 NFATC2 NMI NR2F2 NSD1 OBSCN PAG1 PCDH9 PEA15 PPP2R5C PRKAR1A PRKCH PSMA1 PTCH1 PTGFR PTPRJ PTPRK R3HDM1 RAB23 RAPGEF1 RASA1 RBM20 RNF14 RPL28 RPP30 SIGIRR SIL1 SIX4 SLC25A3 SLC25A37 SLC26A2 SLC51A SRSF1 SRSF2 TDRKH TES TM2D3 TMEM117 TNS4 TRAPPC2 TRIM24 TRIM9 TRMT2B TUG1 UBXN11 UTP11 WDR76 XKR6 ZDHHC2 ZFP14 ZNF165 ZNF510 ZNF71

Column: pgen.1005599.s010.xlsx-Sheet1-Unnamed_1
Genes (78): ACTR2 AHCYL1 ARHGEF16 ATP6V0A4 BCL2L1 BEST4 BMAL1 CA9 CD53 CDNF CEP126 CEP55 CLCA1 COL26A1 COL27A1 CSTA DDHD2 DDI2 DYRK3 FAM3B FANCA GEMIN5 GLI1 HECTD1 HSP90AB1 IL12B ITGA8 KCNC2 KLHL42 LONRF3 LRRC41 MATR3 MLF1 MPO NEDD4L NIPAL4 NOD1 NR1I2 NR4A3 NSD3 OR2AG1 OSTC PDE1A PIGP PMCH PNOC PROZ PSIP1 PTPRE RAB3IP RASGRP3 RMC1 RNF14 SART1 SCGB1A1 SESN3 SF3B6 SKP1 SLC12A6 SLC12A9 SLC26A4 SLC6A8 STK39 TGDS THOC2 TMTC1 TRIM26 TRIM6 TRMT2B UBE2H UBE3C USP48 UTP11 VAMP5 WWOX ZFP37 ZNF571 ZNF615

Column: pgen.1005599.s010.xlsx-Sheet1-Contextual_Survival_Hits
Genes (144): ACACA AHCYL1 AHNAK ANKRD17 AP1S1 AR BEX4 BNC2 BRD3 BSN CATSPERE CCDC74A CD6 CERT1 CLEC4D CLEC4G CNIH1 CNOT10 CNTROB COA7 CPLX2 CPOX CSN3 CUL2 CXCL12 DDA1 DDX56 DEFB107A DHTKD1 DIDO1 DNM1L DYNLRB1 E2F6 EIF3A EIF4G2 EML1 EPHA7 ERN1 ESRRB ETV4 F7 FAM120C FAM20B FBXL13 FBXL7 FBXW12 FBXW7 FNDC4 GABRB2 GBF1 GTF2E2 H2AC21 H2BC1 H4C16 HDAC9 HEPH HIPK4 HSFX1 HTR1E HUS1 IL3RA ILDR2 INMT KBTBD3 KCNG3 KLHL15 LANCL3 LOXL2 MAP4K4 MED26 MEDAG MMS22L MTHFD2 MYO9A NCKAP1L NMU NR1H4 NR2C1 NR3C2 NR5A1 NUDT13 NUDT16 NXN OR1A1 OR1B1 OR51F2 OR5AC2 PDPR POFUT1 POLD1 PRDX3 PROK1 PSG6 PTK7 PTPRF RBM33 RDH12 RFFL RIOK2 RORA RPS14 RSPH1 SAR1A SEC23A SEC62 SHMT2 SLAIN1 SLC25A14 SLC30A8 SLC40A1 SLC5A5 SLC9A3 SLCO4C1 SOAT2 SOX5 SRF SRSF10 ST7L ST8SIA4 STAU1 STOM SYT6 TESC THAP11 TLCD5 TMCC3 TMEM217 TNFSF18 TOP2B TPRN TREX1 TRIP12 TSR2 TTF1 TXNL4B USH1C XIAP XKR8 YWHAZ ZFP42 ZNF12 ZNF439 ZNF514 ZNF571

Column: pgen.1005599.s010.xlsx-Sheet1-Unnamed_3
Genes (69): ACACB AMBN ASPH BEST3 CACNA1C CBLN4 CCDC7 CDH1 CFAP43 CLASP2 CLIC2 CNBP CPO CRMP1 DAND5 DDR1 DEFB107A DEFB118 ECH1 ELP4 ESR2 EXOSC6 EXOSC8 FAM217B FBN1 FBXO33 FOXF1 FST GABPB2 HARS1 HIRA HIVEP2 IL13RA1 IL1RAP INTS9 KIF7 KRTAP8-1 LEF1 NR0B2 NR1I2 NR2E3 NR5A1 NR6A1 NRIP1 NTMT1 OR4E2 OR9G4 P2RX2 PARVB PDE11A PDXDC1 PIN4 PKIG POLR1B PPM1K PRDX3 R3HCC1L RNF139 RRP15 SGCB SKP1 SLC9A9 SMURF1 SYT6 TIRAP TRPC4AP UBE2K USH1C ZFP57

Column: pgen.1005599.s011.docx-0-Gene_Symbol
Caption: a log-fold change and the second best shRNA for each gene criteria (Fig 1d, **S3 Table**)  RIGER Analysis of Hypoxia shRNA screen.Top 20 genes from RIGER analysis of log fold change and second best shRNA/gene in hypoxia “synthetic survival” category.(DOCX)  Click here for additional data file
Genes (20): ACACA AP1S1 ARCN1 C11orf71 DNAJC6 HSPE1 LANCL3 NCKAP1L NOTCH3 NPAP1 NRCAM NUDT21 NUP210 NUP43 PLK1 RPL23 STT3B UBA1 UBA52 XRN1
